Paper: PMC8202010 (part 1 of 2)
Source: Rummagene, which extracts columns of genes from supplementary tables. Genes are given as human symbols even where the study used another organism, and not in the table's order.

Column: Table_1.xlsx-Caco-2_CoCl2-Gene
Caption: within each cell line, with a notably weaker effect of oxyquinoline (Figure 1 and **Supplementary Table 1**)  The results of differential gene expression analysis  Click here for additional data file
Genes (1926): A2M, AADAC, AARS2, ABCA1, ABCA3, ABCB6, ABCB7, ABCC1, ABCC10, ABCC2, ABCC3, ABCC4, ABCC5, ABCC6, ABHD15, ABHD4, ABI1, ABLIM1, ABTB2, ACAD10, ACADM, ACADSB, ACAT1, ACBD3, ACBD4, ACCS, ACOT13, ACOT9, ACP2, ACSL1, ACSL3, ACSS1, ACTB, ACTG1, ACTL8, ADAM22, ADAM23, ADAMTSL5, ADARB1, ADAT1, ADCK5, ADGRA3, ADGRG1, ADGRG6, ADH4, ADH6, ADM, ADPGK, ADRM1, AFF1, AFF4, AFTPH, AGFG2, AGL, AGMAT, AGPAT2, AGPAT5, AGTPBP1, AIFM1, AIFM2, AIMP2, AIP, AKAP10, AKAP7, AKR1C1, AKR1C2, ALDH18A1, ALDH1B1, ALDH3B1, ALDH4A1, ALDH5A1, ALDOA, ALDOC, ALG8, ALKBH5, ALS2CL, AMDHD2, AMER1, AMIGO2, AMOT, AMOTL2, AMPD2, ANG, ANGEL1, ANKLE2, ANKRD1, ANKRD37, ANKRD9, ANKZF1, ANO9, ANP32B, ANP32E, ANXA13, ANXA2, ANXA6, ANXA7, ANXA9, AP1S3, AP2B1, APBB2, APEH, APELA, APOA4, APOB, APOC3, APOL2, AQP10, AREG, ARF6, ARFGAP1, ARFGAP3, ARFRP1, ARHGAP17, ARHGAP19, ARHGAP27, ARHGAP45, ARHGEF17, ARHGEF28, ARHGEF7, ARID3B, ARID5B, ARL15, ARL8A, ARLN, ARPIN, ARRDC3, ARV1, ASAP2, ASCC1, ASL, ASPH, ASPM, ASTE1, ATF3, ATF6B, ATG101, ATG4A, ATIC, ATP1A1, ATP5MC1, ATP6V1E1, ATP6V1G1, ATP8A1, ATP8B2, AZI2, B4GALNT4, B4GALT4, BABAM2, BACH1, BAG2, BAG3, BAG5, BAIAP2L1, BAX, BAZ2A, BBS10, BBS2, BCAP31, BCAS1, BCAT1, BCL10, BCL2L1, BCL3, BCL9, BDH2, BDP1, BET1L, BEX3, BFAR, BHLHE40, BIN3, BLCAP, BLMH, BLOC1S2, BLZF1, BMP2, BMP8B, BNIP1, BNIP3, BNIP3L, BNIP5, BOP1, BORCS7, BPHL, BPNT2, BRD2, BRD4, BRF2, BSDC1, BTF3, BTG1, BTN2A1, BTN3A1, C11orf86, C12orf57, C17orf75, C1RL, C1S, C1orf210, C1orf52, C2orf72, C5, C6orf120, C6orf132, C6orf47, C8orf82, CA2, CABIN1, CABLES2, CACNA1D, CAD, CALCOCO2, CALU, CAMKV, CAMLG, CAMSAP1, CAP1, CAPN8, CASC3, CASP4, CBLL1, CCDC120, CCDC125, CCDC142, CCDC183, CCDC186, CCDC47, CCDC71, CCDC90B, CCL20, CCL28, CCNB1IP1, CCNC, CCND1, CCNG2, CCNK, CCNT1, CCNT2, CCSAP, CD55, CDA, CDC6, CDCP1, CDK14, CDK5, CDK7, CDKL5, CDKN1A, CDKN2AIP, CDR2, CDR2L, CDT1, CDX2, CEACAM1, CEBPA, CELSR1, CEMIP2, CENATAC, CENPB, CENPX, CEP152, CEP170B, CEP20, CEP76, CEP89, CERS4, CES2, CFAP36, CFTR, CGREF1, CHDH, CHI3L1, CHMP4B, CHMP5, CHMP6, CHP1, CHPF2, CHPT1, CHST3, CIART, CIRSR, CITED2, CKB, CKS1B, CLCC1, CLCF1, CLCN7, CLDN4, CLDND1, CLIC1, CLIC4, CLIC5, CLK3, CLMP, CLN8, CLPB, CMBL, CNBP, CNN2, CNOT11, CNOT4, CNP, CNTNAP2, COG4, COL26A1, COL2A1, COL4A5, COL5A2, COMMD8, COPA, COPS2, COQ2, COQ5, COQ9, CORO1C, COX11, CPAP, CPM, CPNE2, CPNE7, CPSF2, CPSF6, CRABP2, CREB3L4, CREBRF, CREG2, CREM, CRKL, CROT, CRTC1, CRTC2, CRY2, CRYBG1, CRYBG2, CSDE1, CSNK1E, CSNK2A1, CSNK2A2, CSRNP1, CSTPP1, CTDP1, CTH, CTNNA1, CTPS1, CTSC, CTSD, CTSO, CTSS, CTTNBP2NL, CWC22, CWC25, CXADR, CYB5D2, CYP2C9, CYP2R1, CYP2S1, CYP2W1, CYP4F3, CYTH1, DAP3, DARS2, DBNDD1, DBNL, DCBLD2, DCDC2, DCTN4, DCUN1D3, DDC, DDIT4, DDRGK1, DDX24, DDX28, DDX39B, DDX41, DDX50, DDX55, DECR1, DECR2, DEDD2, DEFB1, DENND1C, DENND2D, DENND5A, DEPDC1B, DEPDC7, DEPTOR, DGAT1, DGAT2, DHRS1, DHRS11, DHRS2, DHX15, DHX40, DIO1, DIPK1A, DIPK2A, DMAC1, DMAP1, DNAAF2, DNAJA2, DNAJB1, DNAJB2, DNAJB4, DNAJB6, DNAJB9, DNAJC15, DNAJC2, DNAJC25, DNAJC30, DNAJC7, DNASE1, DNPH1, DNTTIP2, DOCK1, DOLK, DPAGT1, DPCD, DPYSL3, DRG1, DSC2, DSG2, DSP, DUSP1, DUSP14, DUSP5, DUSP6, DUSP9, DYNC1H1, DZIP3, E2F6, ECHDC1, ECPAS, EDN1, EEF1A1, EEF1B2, EEF1E1, EEF2, EFL1, EFNA1, EFNA3, EFNB1, EFR3A, EGFR, EGR1, EHHADH, EIF1, EIF1AD, EIF2A, EIF2AK3, EIF3A, EIF3D, EIF3L, EIF4A2, EIF4B, EIF4H, ELF3, ELK4, ELL, ELOA, ELOC, ELOVL7, EMP1, ENO1, ENO2, ENOSF1, ENTR1, EPB41L5, EPCAM, EPHA1, EPHA2, EPHB4, EPHX2, EPOR, ERAP2, ERBB3, ERCC2, EREG, ERLIN2, ERMP1, ERO1A, ERRFI1, ERVMER34-1, ESPL1, ESYT2, ETFB, ETFRF1, ETS2, ETV3, EYA3, EZR, F11R, F2RL1, F7, FABP1, FADS1, FAF2, FAHD1, FAM114A1, FAM13A, FAM151A, FAM162A, FAM20C, FAM219A, FAM241B, FAM24B, FANCF, FASTK, FASTKD5, FAXDC2, FBL, FBXO17, FBXO30, FBXO34, FBXO42, FBXO7, FCSK, FEM1C, FERMT1, FGA, FGB, FGD3, FGD6, FGFR2, FGFR4, FGG, FHIP1A, FHIP2A, FILIP1L, FKBP14, FKTN, FLNA, FLNB, FLOT2, FMO4, FMO5, FMOD, FNDC3B, FOS, FOSL1, FOXA1, FOXJ3, FOXQ1, FOXRED2, FRAS1, FREM2, FRK, FSAF1, FSCN1, FSTL3, FTH1, FTL, FUOM, FURIN, FUT2, FUT8, FXR1, FXYD3, FXYD5, G0S2, G3BP2, G6PD, GABARAPL1, GADD45A, GADD45B, GALE, GALK1, GALNT12, GALNT3, GALNT5, GALT, GAMT, GAN, GAPDH, GASK1B, GATAD2B, GBA1, GBE1, GCFC2, GCLC, GCLM, GCNT2, GCNT3, GDF15, GDI2, GEM, GFPT1, GGA2, GHDC, GJB1, GLA, GLRX, GLUD1, GLUL, GLYCTK, GM2A, GNAI3, GNPAT, GNPTG, GOLGA2, GOLGA3, GOLGA8A, GOLGB1, GOLIM4, GOLPH3L, GOPC, GPA33, GPAM, GPAT3, GPATCH1, GPATCH2L, GPBP1, GPC5, GPCPD1, GPD1, GPD1L, GPI, GPR137B, GPR157, GPR39, GPRC5A, GPX2, GPX3, GPX4, GRPEL1, GSAP, GSDMB, GSR, GSS, GSTA1, GSTA2, GSTA4, GSTK1, GTF2B, GTF2F1, GTPBP1, GTPBP4, GUCY2C, GUK1, GVQW3, GYG2, GYS1, H1-2, H2BC21, H2BC8, H2BC9, H4C8, H6PD, HARS1, HAUS5, HAVCR1, HBP1, HCAR1, HDAC3, HDHD5, HELZ, HEMK2, HENMT1, HEPACAM2, HES1, HES4, HEXD, HGH1, HGSNAT, HIBCH, HIGD1A, HILPDA, HINFP, HINT1, HJURP, HK1, HK2, HKDC1, HLA-A, HLA-B, HLA-C, HLA-E, HLCS, HMBS, HMGA1, HMGB3, HMGCR, HMGCS1, HMGCS2, HMOX1, HNRNPC, HOXC12, HPDL, HPGD, HPS6, HPX, HSD17B8, HSD3B1, HSP90AA1, HSP90AB1, HSPA13, HSPA1A, HSPA1B, HSPA8, HSPB1, HSPB8, HSPE1, HSPH1, HTATIP2, HYAL2, ICMT, ID1, ID2, IDH1, IER3, IER5, IFI35, IFNGR1, IFNGR2, IFRD1, IFT20, IGBP1, IGDCC3, IGFBP6, IGHMBP2, IGSF3, IGSF9, IL17RB, IL18BP, IL1R1, IL1R2, IL2RG, IL32, IL6R, ING1, INO80D, INPPL1, INSIG1, INSIG2, INTS3, INTS5, IPMK, IPO9, IQGAP1, IQGAP2, IRAK4, IRF2BP1, IRF2BP2, IRF2BPL, IRF6, IRF7, IRGQ, IRS1, IRX3, IST1, ITGA2, ITGA5, ITGA6, ITGB5, ITPKC, ITPR2, IVD, IYD, JAG1, JDP2, JMJD6, JPT1, JUN, JUNB, JUND, JUP, KAT2A, KAT7, KAZALD1, KBTBD11, KBTBD7, KCMF1, KCNE3, KCNJ8, KCNK5, KCNK6, KCTD11, KCTD18, KCTD5, KCTD9, KDM2A, KDM3A, KDM4B, KDM5B, KDM6A, KDM7A, KEAP1, KIAA1143, KIF12, KIF22, KITLG, KLB, KLF5, KLF6, KLHL13, KLHL21, KMT2C, KNG1, KPNB1, KRABD4, KRCC1, KRT10, KRT18, KRT19, KRT8, KXD1, LACTB2, LAMA1, LAMB3, LAMC2, LARGE2, LARP4B, LASP1, LBH, LCMT1, LCN12, LCP1, LDAF1, LDHA, LDHD, LDLR, LDLRAP1, LEAP2, LGALS14, LGALS2, LGALS3, LGALS8, LGI4, LGR5, LGSN, LHPP, LIN54, LIPH, LIPT2, LMAN1, LMNA, LMO4, LMO7, LNPK, LOX, LPAR1, LPCAT1, LPCAT3, LRCH1, LRP4, LRRC1, LRRC42, LRRC45, LRRC59, LRRFIP2, LSM11, LSR, LSS, LTBP1, LUZP1, LZTS3, MACC1, MAFF, MAFG, MAFK, MALRD1, MALT1, MAML2, MAN2C1, MAP1LC3B, MAP2K1, MAP3K8, MAP7D1, MAPK6, MAPK7, MAPRE2, MAPRE3, MARCKSL1, MARS1, MARS2, MAT1A, MAX, MBD4, MCCC2, MCL1, MCM5, MCRIP1, MDM2, MDM4, ME1, ME3, MECOM, MED10, MED15, MED6, MED8, MEF2D, MEGF8, MEGF9, METAP1D, METTL16, MICA, MICAL3, MID1IP1, MIDEAS, MIDN, MIF4GD, MIMS1, MINPP1, MIPEP, MISP, MITD1, MKRN1, MKRN2, MLN, MLXIPL, MMAB, MNMIP1, MOB2, MOCS1, MOCS3, MORC3, MORF4L2, MOSPD1, MPC1, MPHOSPH10, MPV17, MPZL2, MPZL3, MREG, MRI1, MRM1, MRPL1, MRPL10, MRPL12, MRPL24, MRPS26, MSANTD3, MST1R, MT1F, MT1X, MT2A, MTARC1, MTCL2, MTERF2, MTF1, MTRES1, MTSS1, MUC13, MUC17, MUC3A, MXD1, MXI1, MYADM, MYC, MYCN, MYL12A, MYL12B, MYO15B, MYO1D, MYO5C, MYOF, MYRF, NAA25, NAALAD2, NAB2, NABP1, NACA, NAGLU, NAMPT, NAP1L4, NAPEPLD, NARF, NAT14, NBEAL2, NCBP2, NCKIPSD, NDOR1, NDRG1, NDUFAF3, NDUFB1, NDUFC2, NECTIN3, NEK9, NETO2, NEURL3, NFE2L1, NFE2L2, NFIL3, NFKB1, NFKB2, NFKBIA, NFRKB, NFXL1, NGDN, NGLY1, NHERF4, NINL, NIPSNAP1, NMB, NMD3, NNAT, NOB1, NOCT, NOL3, NOP53, NOXA1, NPAT, NPC1, NPEPPS, NPLOC4, NPNT, NQO1, NR1D1, NR1H3, NR2F2, NR3C1, NRBP1, NRBP2, NRIP3, NSD1, NSFL1C, NT5E, NTN4, NUP153, NUP58, NYNRIN, OAF, OAS1, OAS3, OAT, OCA2, OCLN, ODC1, OGA, OGDH, OGDHL, OGFR, OLFML3, OLR1, OPLAH, OPTN, ORC1, ORC6, ORM1, ORM2, OSBP, OSBP2, OSBPL10, OSBPL2, OSBPL7, OSER1, OSGEPL1, OSGIN1, OVOL1, OXER1, OXLD1, OXSR1, P2RY1, P3H4, P4HA1, P4HA2, P4HB, PABPC1L, PADI2, PAFAH1B1, PAG1, PAICS, PAIP2, PAK2, PAM, PAN2, PANK1, PANK2, PAQR8, PARS2, PATL1, PBLD, PBX2, PCCA, PCED1A, PCK2, PCSK1N, PCSK6, PCYT2, PDCL, PDE3B, PDE8A, PDGFA, PDGFRB, PDHB, PDK1, PDLIM1, PDLIM2, PEA15, PEDS1, PEG10, PELO, PEPD, PEX10, PEX11A, PEX6, PEX7, PFAS, PFDN4, PFDN5, PFKFB3, PFKFB4, PFKP, PGAM1, PGAP3, PGAP6, PGGHG, PGK1, PGM1, PHETA1, PHETA2, PHF1, PHGDH, PHLDA2, PHRF1, PHTF1, PHYH, PHYKPL, PIGA, PIGH, PIGM, PIGO, PIK3IP1, PIM1, PIM2, PIM3, PIP5K1A, PIR, PITHD1, PITPNM2, PKDCC, PKM, PKP4, PLAA, PLAC8, PLCXD2, PLEC, PLEKHA1, PLEKHA2, PLEKHA4, PLEKHA5, PLEKHA8, PLEKHB2, PLEKHG2, PLEKHG4, PLEKHH1, PLEKHM1, PLEKHM3, PLIN2, PLK2, PLOD2, PLP2, PLPP6, PLSCR1, PLXNC1, PMS1, PNKD, PNP, PNPLA8, PNPO, PNRC1, PODXL, PODXL2, POFUT1, POFUT2, POFUT4, POLDIP2, POLR1A, POLR1D, POLR2C, POLR3D, POMGNT1, POMP, POU2AF3, PPA2, PPIC, PPIH, PPIL1, PPIL4, PPME1, PPP1R10, PPP1R11, PPP1R12B, PPP1R13L, PPP1R15A, PPP1R15B, PPP2CB, PPP2R2A, PPP3CA, PRDM1, PRDX1, PRDX6, PRELID2, PREP, PRKAB2, PRKCA, PRMT3, PRNP, PRPF3, PRR15, PRR3, PRR5, PRRC1, PRRG2, PRSS1, PSAP, PSAT1, PSD4, PSEN2, PSKH1, PSMA3, PSMA5, PSMA7, PSMB1, PSMB2, PSMB3, PSMB4, PSMB5, PSMB7, PSMC1, PSMC2, PSMC3, PSMC4, PSMC6, PSMD1, PSMD11, PSMD12, PSMD13, PSMD14, PSMD2, PSMD3, PSMD4, PSMD6, PSMD7, PSMD8, PSME4, PSMG2, PSPH, PTGR1, PTMA, PTPN23, PTPRA, PTRH2, PTTG1IP, PURB, PUS7L, PVR, PXMP2, PXMP4, PYCR1, PYGB, R3HCC1L, RAB11A, RAB11FIP1, RAB11FIP5, RAB20, RAB21, RAB27A, RAB29, RAB37, RAB3D, RAB3IL1, RAB5A, RAB5IF, RABAC1, RABGGTB, RAC1, RAE1, RANBP10, RAP2B, RAPGEF5, RAPGEFL1, RARRES1, RASSF1, RASSF3, RASSF7, RASSF8, RB1CC1, RBBP8NL, RBCK1, RBM15B, RBM22, RBM33, RBM7, RBMS2, RBP4, RBP5, RBPJ, RCBTB1, RCOR1, RECQL5, REEP1, REEP6, REG4, RELA, RETREG3, RFFL, RFLNA, RFX5, RFXANK, RGL1, RGN, RGS10, RHBDD3, RHBG, RHEB, RHOB, RHOBTB1, RHOBTB2, RHOG, RHPN2, RIDA, RIMKLA, RINT1, RIOK3, RIT1, RLF, RLIM, RMP64, RNASEL, RND3, RNF111, RNF113A, RNF114, RNF126, RNF128, RNF145, RNF149, RNF157, RNF169, RNF19A, RNF19B, RNF24, RNF26, RNF4, RNF7, RNMT, ROR1, RPL10, RPL10A, RPL14, RPL18, RPL21, RPL23, RPL23A, RPL24, RPL27, RPL27A, RPL28, RPL29, RPL30, RPL31, RPL32, RPL34, RPL35A, RPL37, RPL37A, RPL38, RPL41, RPL5, RPL7, RPL9, RPLP0, RPP25, RPS11, RPS12, RPS13, RPS15, RPS15A, RPS16, RPS18, RPS19, RPS20, RPS21, RPS23, RPS24, RPS25, RPS27, RPS27A, RPS28, RPS29, RPS3, RPS3A, RPS4X, RPS6, RPS6KA1, RPS6KA3, RPS7, RPS9, RRAGD, RSBN1L, RSL1D1, RSL24D1, RSRC2, RTCA, RTL8C, RTN3, RTN4, RTN4IP1, RUSF1, RUVBL1, RWDD2B, S100A14, S100G, S100P, SACK1B, SAMD4B, SAMD8, SAMTOR, SAP30, SART3, SAT1, SAV1, SAYSD1, SBNO1, SCD, SCGN, SCRN2, SDC1, SDCBP, SDE2, SEC13, SEC24A, SEC24B, SEC24D, SEC61G, SEL1L3, SELENBP1, SELENOK, SELENON, SEM1, SEMA3A, SEMA3C, SEMA4B, SENP5, SEPHS1, SEPHS2, SERINC1, SERPINA10, SERPINA11, SERPINA4, SERPINA6, SERPINB1, SERPINB6, SERPINB9, SERPINH1, SERTAD2, SESN3, SETD5, SF1, SF3A2, SF3B4, SFN, SFXN1, SFXN3, SGSM2, SH2D3A, SH3BGRL3, SH3BP5L, SH3GLB1, SH3GLB2, SH3RF1, SH3YL1, SHANK2, SI, SIGMAR1, SINHCAF, SIRT5, SIRT7, SKP2, SLC10A1, SLC10A7, SLC11A2, SLC12A2, SLC12A9, SLC15A1, SLC16A10, SLC16A3, SLC17A4, SLC19A3, SLC1A3, SLC1A4, SLC20A1, SLC22A9, SLC23A1, SLC23A3, SLC25A11, SLC25A20, SLC25A26, SLC25A29, SLC25A3, SLC25A38, SLC25A51, SLC26A2, SLC26A6, SLC27A3, SLC29A2, SLC29A3, SLC29A4, SLC2A1, SLC2A14, SLC2A3, SLC2A4RG, SLC2A5, SLC30A1, SLC31A1, SLC33A2, SLC35A2, SLC35A3, SLC35A5, SLC35C1, SLC35E1, SLC35F6, SLC35H1, SLC36A1, SLC37A4, SLC38A1, SLC38A10, SLC38A3, SLC38A4, SLC38A7, SLC39A10, SLC3A2, SLC43A1, SLC44A3, SLC45A3, SLC46A1, SLC5A3, SLC5A6, SLC5A9, SLC68A1, SLC6A20, SLC6A8, SLC7A11, SLC7A2, SLC9B2, SLCO4A1, SLU7, SMAD3, SMAP1, SMARCB1, SMARCC2, SMC1B, SMG1, SMG7, SMO, SMPD1, SMUG1, SNAI1, SND1, SNRNP48, SNTB1, SNX11, SNX17, SNX19, SNX25, SOAT2, SOCS3, SOD1, SORBS1, SORD, SORL1, SOWAHA, SPAG4, SPAG9, SPATA20, SPATA25, SPATS2, SPATS2L, SPG11, SPHK2, SPIRE2, SPON1, SPRED2, SPRING1, SPRY1, SPRY4, SPSB1, SPTLC3, SPTSSB, SPTY2D1, SQSTM1, SRD5A3, SRPX, SS18L1, SSR3, SSTR1, ST13, ST3GAL2, ST6GAL1, STAG1, STAM, STAT6, STAU1, STC2, STEAP3, STIL, STIP1, STK24, STK31, STK35, STK40, STON2, STRAP, STX10, STYK1, STYXL1, SUCO, SUGCT, SULT1C2, SULT1E1, SULT2A1, SUMF1, SUN1, SUOX, SUPT6H, SUSD4, SYAP1, SYBU, SYF2, SYNJ2, SYTL5, TACSTD2, TAF13, TAF1D, TAF7, TAF9B, TARBP1, TASOR, TAX1BP1, TBC1D15, TBC1D16, TBC1D20, TBC1D23, TBCA, TBCD, TBCK, TBK1, TCP11L2, TCTA, TDP2, TENT4A, TES, TET1, TET2, TEX261, TFAP2C, TFE3, TFEC, TFF2, TFF3, TFPI, TFRC, TGFB1, TGIF1, TGM2, THAP3, THBS1, THG1L, THNSL1, TICRR, TIMD4, TIMM8A, TIMMDC1, TINAGL1, TIPARP, TIPE1, TKFC, TKT, TLCD1, TLCD3A, TM2D2, TM4SF1, TM4SF20, TM4SF4, TM7SF2, TMBIM1, TMC4, TMCC1, TMCO6, TMEM106C, TMEM11, TMEM117, TMEM126B, TMEM127, TMEM129, TMEM132A, TMEM139, TMEM143, TMEM150A, TMEM164, TMEM184A, TMEM185B, TMEM207, TMEM223, TMEM250, TMEM38A, TMEM42, TMEM63A, TMEM64, TMEM80, TMEM81, TMEM82, TMEM86B, TMEM92, TMEM94, TMF1, TMSB10, TMSB4X, TMTC4, TNFAIP3, TNFRSF10A, TNFRSF10B, TNFRSF10D, TNFRSF12A, TNFRSF1A, TNFRSF21, TNIP1, TNKS, TNS1, TOB1, TOMM20, TOMM34, TOMM40L, TOMM7, TOR1AIP2, TP53I3, TP53INP2, TPI1, TPM3, TPM4, TRAF6, TRAK1, TRAPPC2, TRAPPC6A, TRIB1, TRIB3, TRIM11, TRIM21, TRMT112, TRMT1L, TRMT61A, TRMU, TRNAU1AP, TRNP1, TRNT1, TRUB2, TSC2, TSC22D2, TSKU, TSLIG2, TSPAN14, TSPAN31, TSPYL2, TSR1, TST, TSTD1, TTC1, TTC31, TTC9C, TTF1, TTPAL, TTR, TUBA1C, TUBA4A, TUBB2A, TUBB2B, TUBGCP6, TUFT1, TULP3, TXNL1, TXNRD1, TYSND1, UBA52, UBA6, UBAP1, UBC, UBE2I, UBE2O, UBE2R2, UBE2V1, UBE4B, UBFD1, UBQLN1, UBR4, UBTF, UBXN4, UCHL1, UCK1, UCP2, UEVLD, UFD1, UGCG, UGDH, UGGT2, UGP2, UGT2A3, UGT2B15, UGT2B17, UGT2B7, UIMC1, ULBP2, UNC119, UNC5B, UNKL, UPB1, UQCC2, UQCC5, UROD, UROS, USP14, USP27X, USP3, USP36, USP37, USP40, USP48, VAC14, VARS1, VAT1, VCL, VCP, VDAC2, VDR, VEGFA, VEZT, VIL1, VILL, VIPR1, VKORC1, VMP1, VPS37B, VPS9D1, WASF2, WBP2, WDR44, WDR45B, WDR54, WDR5B, WDR72, WDR77, WDR81, WEE1, WHAMM, WIPF2, WIPI1, WNT11, WSB1, WWTR1, XAB2, XPNPEP1, XPNPEP2, XRN1, XYLB, YBX3, YEATS2, YOD1, YPEL2, YPEL5, YTHDF1, YWHAG, YY1AP1, ZBED3, ZBED8, ZBTB21, ZBTB25, ZBTB43, ZBTB5, ZBTB7A, ZC3H12A, ZC3H4, ZC3HAV1L, ZCCHC14, ZCCHC17, ZCCHC7, ZDHHC24, ZDHHC9, ZFAND2A, ZFAND3, ZFAND5, ZFP36, ZFR, ZFTA, ZG16, ZHX2, ZNF12, ZNF121, ZNF136, ZNF160, ZNF189, ZNF222, ZNF227, ZNF239, ZNF253, ZNF263, ZNF280A, ZNF302, ZNF318, ZNF326, ZNF329, ZNF384, ZNF394, ZNF395, ZNF436, ZNF473, ZNF480, ZNF512B, ZNF514, ZNF516, ZNF562, ZNF577, ZNF581, ZNF595, ZNF621, ZNF749, ZNF76, ZNF764, ZNF780B, ZNF823, ZNF841, ZNHIT3, ZNRF3, ZRSR2, ZSCAN30, ZSWIM6, ZUP1

Column: Table_1.xlsx-Caco-2_oxyquinoline-Gene
Caption: within each cell line, with a notably weaker effect of oxyquinoline (Figure 1 and **Supplementary Table 1**)  The results of differential gene expression analysis  Click here for additional data file
Genes (857): A2M, AADAC, ABCA7, ABCC1, ABCC4, ABCC6, ABCG2, ABHD4, ACAD10, ACADSB, ACBD3, ACCS, ACOT9, ACP2, ACSL3, ACTG1, ACTL8, ACTR6, ADAM22, ADAM23, ADAT2, ADGRG1, ADH4, ADH6, AGAP1, AGMAT, AGPAT2, AK3, AKAP1, AKAP7, ALDH18A1, ALDH1B1, ALDOC, ALKBH5, AMOTL2, ANG, ANKRD11, ANKRD9, ANKZF1, APAF1, APELA, APOA4, APOH, APOL2, AQP10, ARAP3, ARCN1, ARF4, ARFGAP3, ARFRP1, ARHGAP45, ARID3B, ARID5B, ARL15, ARLN, ARV1, ASPHD1, ATAD2, ATF3, ATF4, ATF7IP2, ATIC, ATP8A1, ATP8B2, BACH1, BAG3, BARD1, BCAT1, BCL2L1, BCL3, BDH2, BEX3, BHLHE40, BLCAP, BMP2, BNIP3, BNIP3L, BNIP5, BPNT2, BRD4, BRPF3, BSDC1, BST2, BTG1, BTN2A1, C11orf71, C11orf86, C1QTNF6, C1RL, C2CD2L, C5, C6orf132, CA12, CABLES1, CACNA1D, CAD, CALU, CAMSAP3, CAPN8, CASP8, CAVIN1, CCDC25, CCDC28A, CCDC68, CCDC90B, CCL28, CCNB1, CCND1, CCNE1, CCNJL, CD300LF, CD55, CDA, CDC20, CDC25A, CDC42EP4, CDC45, CDC6, CDCA4, CDCA5, CDCP1, CDH24, CDK1, CDKL5, CDKN1A, CDR2, CDR2L, CDT1, CDYL, CEACAM1, CEACAM5, CEACAM6, CEBPA, CEMIP2, CENPM, CENPX, CES2, CFTR, CHAF1A, CHD2, CHEK1, CHI3L1, CHMP4B, CHMP4C, CHPF, CHST3, CILK1, CITED2, CKB, CLDN4, CLIC5, CLMP, CLN8, CNNM4, COBL, COL26A1, COL4A5, COPA, COPG1, CPAP, CPNE2, CPNE8, CREBRF, CRKL, CSRNP1, CXADR, CYP27A1, CYP2C9, CYP2S1, CYP4F3, CYP51A1, CYTH1, DARS2, DCDC2, DCLRE1B, DDC, DDIT3, DDIT4, DECR1, DECR2, DEFB1, DERA, DGAT1, DGAT2, DHCR7, DHRS1, DIAPH3, DKK1, DMKN, DNAJB4, DNAJB9, DNASE1, DNMT1, DNPH1, DOP1B, DPCD, DPY19L3, DSC2, DSG2, DSP, DTL, DUSP1, DUSP5, DUSP6, DZIP3, E2F1, E2F2, E2F7, E2F8, EFNA1, EFNB2, EHHADH, EIF1, EIF2AK3, ELF1, ELF3, EMP1, ENO1, ENO2, EPB41L5, EPC1, EPHA2, EPS8, ERCC2, ERCC8, ERF, ERG28, ERICH4, ERO1A, ERVMER34-1, ESYT2, ETFRF1, ETHE1, ETNK1, ETS2, EXO1, EZH2, EZR, F10, F2RL1, FADS6, FAM111B, FAM114A1, FAM13A, FAM53C, FAM89A, FANCA, FANCG, FANCI, FBL, FBXO34, FDFT1, FEN1, FERMT2, FGA, FGFR2, FGG, FHIP1A, FIG4, FIGNL1, FKBP14, FLNB, FLVCR1, FNDC3B, FOS, FOXA1, FOXJ2, FOXO1, FOXQ1, FRAS1, FREM2, FSTL3, FUOM, FXYD5, GADD45A, GALNT3, GAMT, GAN, GAPDH, GBE1, GBF1, GCFC2, GCNT3, GDF15, GDPD2, GEM, GFPT1, GINS2, GLUD1, GM2A, GNAI3, GNE, GOLGA3, GOLGA8A, GPA33, GPAM, GPAT3, GPC5, GPD1, GPI, GPR157, GPRC5A, GPX2, GPX3, GRB14, GRB7, GRTP1, GSAP, GSTA1, GSTA2, GSTA4, GUCA2A, H1-0, H1-2, H2AJ, H2BC21, H2BC5, H6PD, HAPLN3, HAVCR1, HBP1, HELZ, HEPACAM2, HHLA2, HIC2, HIGD1A, HILPDA, HK2, HKDC1, HMBS, HMGB2, HMGCR, HMGCS2, HMMR, HPDL, HPN, HPX, HSD17B8, HSD3B1, HYAL3, ICAM1, ID1, IER5, IFRD1, IGDCC3, IGSF3, IKBIP, IL18BP, IL1R1, IL1R2, IL2RG, IL6R, IMPACT, INHA, INO80D, INSIG1, INSIG2, INSR, IPMK, IQGAP2, IQGAP3, IRF7, ITGA2, ITGA5, ITGA6, JAG1, JAML, JMJD1C, JMJD6, JUN, JUNB, JUND, KANK2, KCMF1, KCNK6, KDM3A, KDM4B, KIAA0040, KIF12, KIF13B, KIF16B, KIF22, KIRREL1, KLB, KLF11, KLF4, KLF5, KLF6, KLHL13, KMT2C, KNG1, KPNB1, KREMEN1, KRT20, LACTB2, LAMC2, LASP1, LATS1, LBH, LCN12, LDHA, LDHD, LDLR, LGALS14, LGALS3, LGI4, LGR5, LGSN, LHPP, LIG1, LIN54, LMO7, LNPK, LNX2, LOX, LPIN2, LRCH1, LRP4, LSR, LZTS3, MAFF, MAFG, MALRD1, MALT1, MAP2K1, MAST2, MASTL, MAT1A, MBTPS2, MCCC1, MCM10, MCM2, MCM3, MCM4, MCM5, MCM6, MCM7, MCMBP, MCU, ME1, MECOM, MED15, MED23, MED8, MEF2D, MELK, MELTF, METAP1D, MEX3D, MFSD1, MGAT4A, MICAL3, MIDN, MIMS1, MINPP1, MISP, MMP1, MMP11, MND1, MNMIP1, MOB3A, MOCS1, MPZL2, MPZL3, MRPS26, MRPS6, MSH6, MSMB, MSMO1, MSRB1, MT-ATP6, MT-CO3, MT-ND2, MT-ND5, MT2A, MTHFD2, MVD, MVK, MXD1, MXI1, MYADM, MYBL2, MYOF, NAB1, NAGLU, NCAPG2, NCAPH2, NCKIPSD, NDEL1, NDRG1, NDUFC2, NES, NFE2L1, NFE2L2, NFIL3, NFKB2, NHERF4, NHSL3, NIPSNAP1, NOCT, NOSTRIN, NPC1, NPEPPS, NPNT, NR1D1, NR2F2, NRBP1, NRBP2, NSD1, NSDHL, NSMCE4A, NT5E, NTN4, NYNRIN, OAF, OAS1, OAT, OBI1, ODC1, OGDHL, OLFML3, OLR1, OPTN, ORC1, ORC6, ORM1, ORM2, OSBPL2, OSER1, OSGIN1, OVOL1, OXSR1, P4HA1, P4HA2, PAG1, PAIP2, PAM, PATL1, PCK2, PCLAF, PCNA, PCSK9, PDGFRB, PDK1, PDLIM2, PDZK1IP1, PEA15, PEDS1, PEG10, PEX1, PFKFB3, PFKFB4, PFKL, PFKP, PGAM1, PGGHG, PGK1, PGM1, PGM3, PHF1, PHYH, PIM1, PIM2, PIM3, PIR, PITHD1, PITPNM2, PKDCC, PKM, PLAC8, PLBD1, PLD1, PLEC, PLEKHA2, PLEKHG4, PLEKHM3, PLIN2, PLOD2, PLPP6, PLS3, PNKD, PNPLA2, POFUT2, POFUT4, POLD3, POLE, POLR1A, POLR1B, POLR3D, PPARG, PPM1D, PPME1, PPP1R12B, PPP1R13L, PPP1R15A, PPP1R15B, PPP1R3B, PRADC1, PRELID2, PREP, PRMT3, PRNP, PRSS23, PTBP1, PTPRA, PVR, PWWP2A, RAB27A, RAB37, RAB3D, RAD51, RAD51AP1, RAPGEF2, RARRES1, RASD1, RASSF1, RASSF3, RASSF7, RBCK1, RBM15, RBM33, RBM47, RBMS2, RBP2, RBP4, RCBTB1, REXO1, RFC5, RFFL, RFWD3, RFX5, RGL1, RHBG, RHOBTB1, RHOG, RHPN2, RIDA, RILP, RIMKLA, RIMS4, RIOK3, RLF, RND3, RNF128, RNF19B, RNF24, RNMT, ROR1, RPS6KA1, RPS6KA3, RRM1, RRM2, RRS1, RTN4R, RUVBL1, RWDD2B, S100G, SALL4, SAMD4A, SCD, SCEL, SCGN, SCRN2, SCRN3, SDCBP, SDCBP2, SEC23A, SEC24A, SEC24D, SEC61G, SEMA3A, SEMA4B, SENP5, SEPHS2, SERPINA4, SERPINA6, SERPINB6, SESTD1, SFN, SH3RF1, SHCBP1, SLC11A2, SLC12A2, SLC15A1, SLC19A3, SLC1A4, SLC20A1, SLC22A9, SLC23A1, SLC25A24, SLC25A4, SLC26A2, SLC26A3, SLC26A6, SLC29A3, SLC29A4, SLC2A1, SLC2A14, SLC2A3, SLC2A5, SLC33A2, SLC36A1, SLC38A3, SLC38A4, SLC38A7, SLC39A7, SLC3A2, SLC43A1, SLC45A3, SLC5A3, SLC5A6, SLC6A8, SLC7A2, SLC7A6, SLCO4A1, SMAD7, SMAP1, SMPD3, SNX25, SNX9, SOCS3, SORBS1, SORD, SORL1, SPAG4, SPATA20, SPRED2, SPRY4, SPSB2, SPTLC3, SPTSSB, SQLE, ST6GAL1, STC2, STEAP3, STIL, STK24, STK31, STON2, SUCO, SUGCT, SULT1C2, SULT1E1, SULT2A1, SUN1, SUSD4, SYBU, TACC2, TARS1, TBC1D16, TCF19, TDP2, TENT4A, TFAP2C, TFEC, TFRC, TGFB1, TGFBR1, TGM2, THNSL1, TICRR, TIGD1, TINAGL1, TJP1, TK1, TKFC, TM4SF1, TM4SF20, TM4SF4, TMBIM1, TMCC1, TMCO6, TMEM192, TMEM214, TMEM39A, TMEM42, TMEM86B, TMEM92, TMEM94, TMF1, TMSB10, TMSB4X, TNFRSF10B, TNFRSF10D, TNIP1, TNNI2, TNS1, TOB1, TOR1AIP1, TP53INP2, TPI1, TRIM66, TRMT1L, TRMT61A, TSC22D2, TSPYL2, TSPYL4, TTR, TUBB2A, TUBB2B, TUBGCP3, TUFT1, TULP3, TVP23B, TXNIP, TXNRD1, TYMS, TYSND1, UBAP1, UBE2T, UBLCP1, UGDH, UGP2, UGT2A3, UGT2B15, UGT2B17, UGT2B7, UHRF1, ULBP2, UNC5B, USP14, USP37, VARS1, VDAC2, VEGFA, VPS50, WASF2, WDR54, WDR72, WDR76, WDR81, WHAMM, WIPF2, WIPF3, WIPI1, WNT11, XRCC2, YEATS2, YOD1, YPEL2, ZBTB34, ZBTB43, ZFP36, ZG16, ZNF239, ZNF292, ZNF367, ZNF395, ZNF488, ZNF512, ZNF550, ZNF581, ZNF703, ZNF764, ZRANB1, ZRANB2, ZWINT
